Paper: PMC7672319 (part 1 of 7)
Source: Rummagene, which extracts columns of genes from supplementary tables. Genes are given as human symbols even where the study used another organism, and not in the table's order.

Column: mmc2.xlsx-Stemness_MSigDB62sel_gmx-CONRAD_GERMLINE_STEM_CELL
Caption: Supplementary Table 2
Genes (13): ZP3 STRBP FSTL1 DDX4 SPAG9 DPPA3 TSGA10 SAT1 DAZL ESX1 TSPY1 TSPY2 TSGA13

Column: mmc2.xlsx-Stemness_MSigDB62sel_gmx-CONRAD_STEM_CELL
Caption: Supplementary Table 2
Genes (39): PHTF2 KLF4 UTF1 POU6F1 DNMT3B DKK3 TERF1 PHC1 LIN28B TEP1 GJA1 CXCL5 MYCBP TINF2 HSPA4 TTLL4 PRRX1 REXO1 DPPA4 ZFP42 POU5F1 SALL2 PIWIL2 MYBL2 ZNF436 SOX2 GDF3 RET GABRB3 AKT3 RHOXF1 LIN28A ELOVL6 CD9 DPPA2 MYC KLF5 NANOG PROM1

Column: mmc2.xlsx-Stemness_MSigDB62sel_gmx-KORKOLA_CORRELATED_WITH_POU5F1
Caption: Supplementary Table 2
Genes (32): SOX15 ZYG11A ZNF296 DND1 ZFP42 POU5F1B DPPA3 VENTX CBR3 SLC25A16 DPPA4 UTF1 DPPA5 ETV4 TFAP2C PIM2 NANOG TENT5B VSIG10 TFCP2L1 NLRP7 UPP1 USP28 KLRG2 AEN TEAD4 FRAT2 RAB15 PHC1 L1TD1 MYBL2 SUSD2

Column: mmc2.xlsx-Stemness_MSigDB62sel_gmx-KORKOLA_EMBRYONAL_CARCINOMA_DN
Caption: Supplementary Table 2
Genes (12): RASSF8 ACRBP SOX5 H2AJ GSG1 LRRC23 DNAI7 CAPZA3 PLCZ1 ATF7IP AKAP3 CLEC12B

Column: mmc2.xlsx-Stemness_MSigDB62sel_gmx-KORKOLA_EMBRYONAL_CARCINOMA_UP
Caption: Supplementary Table 2
Genes (41): GAPDH NANOG YARS2 NDUFA9 CCND2 TNFRSF1A PLBD1 CLEC7A RESF1 SLC2A3 WNT5B DPPA3 PHC1 ETV6 TPI1 RAD51AP1 GDF3 KRAS SINHCAF LRP6 SPSB2 AK4 TEAD4 PTPN6 LDHB DDX47 C12orf57 PHB2 ENO2 NOP2 GABARAPL1 GOLT1B DERA EMG1 BCAT1 MAGOHB ARHGDIB CD9 KLRD1 GPRC5A RECQL

Column: mmc2.xlsx-Stemness_MSigDB62sel_gmx-KORKOLA_SEMINOMA_DN
Caption: Supplementary Table 2
Genes (11): ACRBP SOX5 DNAI7 LRRC23 PLCZ1 CAPZA3 GSG1 CLEC12B RASSF8 H2AJ ATF7IP

Column: mmc2.xlsx-Stemness_MSigDB62sel_gmx-KORKOLA_SEMINOMA_UP
Caption: Supplementary Table 2
Genes (43): CD27 NDUFA9 TIGAR RESF1 CREBL2 VAMP1 CCND2 SLC2A3 RECQL ERC1 PHB2 SPSB2 TPI1 DPPA3 ENO2 PLBD1 GAPDH NANOG KLRG1 COPS7A DERA ATN1 ARHGDIB LRP6 TEAD4 ITFG2 CD9 GOLT1B RHNO1 GABARAPL1 TSPAN9 AK4 SINHCAF PHC1 GPRC5A EMG1 LDHB GNB3 FGD4 PTPN6 FERRY3 TULP3 NOP2

Column: mmc2.xlsx-Stemness_MSigDB62sel_gmx-KORKOLA_TERATOMA_UP
Caption: Supplementary Table 2
Genes (16): A2M MGP PHB2 TAPBPL TNFRSF1A SLC2A3 EMP1 CCND2 PTMS RECQL CLEC2B ARHGDIB ETV6 CLEC7A ITFG2 C12orf57

Column: mmc2.xlsx-Stemness_MSigDB62sel_gmx-KORKOLA_YOLK_SAC_TUMOR_UP
Caption: Supplementary Table 2
Genes (20): YARS2 PHB2 RECQL TEAD4 DERA TPI1 PTMS CLSTN3 LDHB GAPDH CCND2 KLHL42 SINHCAF PTPN6 MAGOHB LRP6 SLC2A3 LPCAT3 DDX47 DDX11

Column: mmc2.xlsx-Stemness_MSigDB62sel_gmx-LEE_NEURAL_CREST_STEM_CELL_DN
Caption: Supplementary Table 2
Genes (115): HDC DGLUCY PLAGL1 GDF15 GALNT12 DLK1 TRIM24 FOXG1 CD9 CREB5 SLIT2 FOS SPRY2 HTRA1 PSTPIP2 FEZF2 ETV5 BEGAIN FGF8 QKI EFEMP1 CROT ELOC SORBS2 LGR5 EPHA2 FAM107A NOS2 ENPP4 SOX3 MAFF SMS CAPN6 FABP7 COL4A5 DOCK3 FGF17 LGI1 IGFBP3 AGPAT4 MFAP3L NOTCH1 PDLIM5 F3 TRIM22 ACKR3 DSP SAT1 CHRDL1 ARL4C FZD5 MTUS1 NACA PRSS23 TTYH1 GATM GRAMD1C FUT9 HTR2C WIF1 PLEKHB1 SPART LHX2 CEP290 CNTNAP2 ZIC1 LZTFL1 ZNF236 PRR16 CD46 HLA-B PROM1 SLC1A4 DUSP6 ZMYM2 HSPA4L NPY2R DTNA MPPED2 FJX1 RIPPLY3 SYNE2 TKTL1 DDB2 TMEM255A PLK2 GAS6 BMP7 SIX3 NAV3 CA2 ZBBX MACF1 BTG3 ZMAT3 TNFRSF10B BCL2 EFNA1 WASF1 PMAIP1 HLA-C HAUS6 COCH NELL2 SPRY1 COL4A6 WNT5B FBN2 CD82 EMX2 DMD COL9A3 FUT8 SPON1 PALLD

Column: mmc2.xlsx-Stemness_MSigDB62sel_gmx-LEE_NEURAL_CREST_STEM_CELL_UP
Caption: Supplementary Table 2
Genes (145): CDH1 IFI16 NFASC EMC1 GSN TFAP2A ST7 COL14A1 ALCAM COL1A2 NRXN1 CRYZ MOXD1 CRABP1 LRRN3 PCDH8 DCN DPYD L1TD1 COBLL1 GRN ITGA4 S100A11 NEFL FST PCBP4 CRABP2 EDNRA NEFM NHLH2 CHGA LZTS1 LGALS1 S100A10 ELK3 SERPINB9 SPP1 SORBS1 COMMD9 IGFBP7 MEF2C TRIL RRBP1 LAMB1 AP1S2 SH3BGRL3 C3orf52 MDFI KLHL41 ST18 SLN DACT1 CDH6 RUNX1T1 STMN4 NR2F2 TNNC2 SCG3 PAX3 POU4F1 SCRG1 HOXA2 PMP22 COL3A1 NAGK SLC17A6 CDH19 ARHGDIA SNAP25 ADGRG6 NRIP1 PDGFRA ERBB3 NMRK1 PHOX2B INA GYPC SNAI2 STRA6 TRIM62 BCHE NHLH1 CYP26A1 LITAF TAGLN3 QPRT DNAJC1 DCX EEF1A2 ROR1 TMEM204 ZCCHC24 CNR1 STMN2 CEBPD L1CAM LIN28A SEMA3C RBP1 MSTN TGFBI FAP TFAP2B POSTN GNRH1 HAPLN1 LPAR6 NPR3 SCN3A PODXL SOX10 SGCD NRP2 FAM89B ATP1A2 ENC1 RHOB LDLRAP1 SHC1 BGN ZEB2 PITX2 KCNN2 HMGA1 MITF CELF3 AKR1C1 GAP43 MSX1 KCNK5 RASL12 SLIT1 ARL6IP5 ANXA1 PHLDA1 LUM BMP5 NNAT NR2F1 IGFBP5 SST DLC1 HOXB2 NGFR CHN2

Column: mmc2.xlsx-Stemness_MSigDB62sel_gmx-MIKKELSEN_PLURIPOTENT_STATE_DN
Caption: Supplementary Table 2
Genes (8): CBX4 JAK2 TGFBR2 CCND2 ID3 CASP8 CDK6 CAMK2D

Column: mmc2.xlsx-Stemness_MSigDB62sel_gmx-MIKKELSEN_PLURIPOTENT_STATE_UP
Caption: Supplementary Table 2
Genes (11): DNMT3L KAT6B ZFP42 LIN28A ASH2L CRIPTO CBX7 SUV39H2 DPPA5 NANOG CCNB1

Column: mmc2.xlsx-Stemness_MSigDB62sel_gmx-MUELLER_PLURINET
Caption: Supplementary Table 2
Genes (297): PELP1 ACTA1 EXOSC7 WRAP73 CKS1B POU5F1 CDA SPAG5 U2AF1 EXO1 ZNF165 SEPHS1 SET ORC6 PPM1B NUP50 TDP2 LSM6 FKBP3 HDAC1 PIAS2 HAUS1 SNRPD1 AURKA MCM5 NPPB MCM3 DPPA2 SNRPB PHB1 TCERG1 RAD54L CCNB1 ANXA3 NOC2L NACC1 LRIF1 TUBA3C SUPT3H SYNCRIP RECQL4 TNNI3 EXOSC9 ELAC2 PTMA TARBP2 CDC25C BIK VAMP8 SMNDC1 LSM5 SMARCAD1 APEX1 CDC45 MSH2 RPA3 LUC7L3 AIMP2 BCL2 HSPA9 POP1 MCM2 BLM NTHL1 ORC1 PTPN6 CRIPTO DAXX EWSR1 SIGLEC12 PHC1 ARMC6 PBX1 RFC3 CDT1 KIT LSM4 LSM1 AATF SSB MNAT1 PAK1 HSPA8 PFN1 PSME3 PNP TPX2 WEE1 RPP40 SIRT1 CEBPZ MRE11 HMMR PHGDH TRAIP NOP56 NUDT1 MBD2 DCTPP1 ANP32A MTHFD1 GNL3 PSIP1 SRSF3 NME1 CHEK1 BYSL TGIF1 SMN1 SUMO1 POP5 CXADR RUVBL1 STXBP2 PSMA3 CENPE CCNA2 SNRPA NLE1 MATK ANAPC1 PPAN PRNP PARP1 AURKB COPS6 SRSF1 GADD45A FUS HMGA1 RFC5 POLD1 MUTYH GMNN VASP CKS2 RFC4 RAD9A CASP6 RPA2 GTF2H2 SNRPE GMPS EXOSC8 PLSCR1 MRM3 MYB TOE1 NME1-NME2 GDF9 TIMCC TNFRSF8 CDK7 SLC19A1 TRIM28 MCM6 HSPA2 HSPD1 ZNF593 LCK TRIP13 DIAPH1 ZNF281 SP1 DHFR HPRT1 SOCS1 NOLC1 ANXA2 BIRC5 WDR33 FBL ORC2 BCCIP SRSF2 FOXO4 PRMT5 COPS3 WRN RPA1 KPNB1 PLPP2 MSH3 MYBBP1A UNG BUB1B MYBL2 TMSB4Y NPM1 HSPH1 TCOF1 MT1G NUP153 TMPO NOP58 CCND1 CASP9 CDC7 PA2G4 RMND5B PMAIP1 MCM4 RAD51 EXOSC3 COIL NFKBIB ERBB3 PCNA STX3 BRIX1 BAG6 NUCLEOLIN STRBP KAT7 HSP90AB1 POLD2 UNC119 CCNE1 SNRPC POLQ GEMIN2 HNRNPAB ATIC PAK3 RND1 FUBP1 LSM7 CHEK2 PFDN6 DDX11 MRPS12 SALL4 RBPMS EPPK1 ERCC5 NANOG POLR1C SNRPF PNN NTAQ1 FEN1 GRB7 PSMA6 MCM10 GEMIN7 PXN PHF10 POLR1D SNURF HSPE1 CDK1 PMF1 BAK1 HDAC2 PSMD11 PPID OTX2 ITGB3BP LSM3 ZFP42 RCHY1 PASK XRCC5 PCYT1B FBP1 STXBP3 MSH6 GAR1 POP7 KPNA2 HMGB1 HSPA14 MYC GPRIN2 APOE SMARCC1 CTBP2 WDR77 POLG2 ARL4A ARID3B TK1 TP53 RASL11B SNRPN DNMT3B RFC2 DSCC1 STIP1 GEMIN6 DHCR24 DAZAP1 HNRNPK RBM14 CCNB2 GOT2 CHAF1A

Column: mmc4.xlsx-ApoptosisMSigDB62_ORdeath-ALCALA_APOPTOSIS
Caption: Supplementary Table 4
Genes (87): HCCS FUS OXA1L SDHC TBC1D10C APH1B GZMB RAC2 MFF ANXA7 VDAC1 MTCH1 RIT1 XPO1 COX4I1 MARK2 PFKP MFAP1 RPLP0 CD7 CYFIP2 TMEM35B BCAT2 CD74 CCT5 TIMM17A RHOH VCF1 CEBPZ TOMM20 ATP5F1B GAPDH CYTH2 HADHA SLC25A6 HMGN1 TALDO1 ATP1A1 EEF1A1 RALB AP5Z1 MX1 IL32 HLA-A RHOA CASP1 CASP4 UBE2R2 MSH2 RIPK3 FAS SCCPDH ARL6IP5 BAX PSTPIP1 RPL10A UBXN4 QPRT ATP5MG AAAS GNAS DDHD2 SLC25A3 CHMP7 BNIP3L SAMSN1 SCAMP3 ELOVL1 METAP1 EIF3F MTCH2 TMEM106C FES MTO1 TRAF3IP3 CD48 MATK NINL DENND1A STX4 AURKA RTN3 SYMPK NUP205 CYSLTR1 GPI HSPA8

Column: mmc4.xlsx-ApoptosisMSigDB62_ORdeath-BIOCARTA_CASPASE_PATHWAY
Caption: Supplementary Table 4
Genes (23): CASP10 PRF1 DFFA CASP9 LMNB1 CASP4 CASP7 APAF1 CASP2 CASP8 PARP1 CASP6 LMNB2 DFFB GZMB XIAP CASP3 LMNA BIRC3 ARHGDIB BIRC2 CYCS CASP1

Column: mmc4.xlsx-ApoptosisMSigDB62_ORdeath-BIOCARTA_CHEMICAL_PATHWAY
Caption: Supplementary Table 4
Genes (22): BCL2L1 AKT1 STAT1 BID BCL2 CASP9 EIF2S1 BAD CASP6 PARP1 CASP3 TP53 PRKCA ATM TLN1 CASP7 PTK2 APAF1 PXN PRKCB BAX CYCS

Column: mmc4.xlsx-ApoptosisMSigDB62_ORdeath-BIOCARTA_DEATH_PATHWAY
Caption: Supplementary Table 4
Genes (33): XIAP RELA CASP9 TNFRSF10A CASP10 TNFSF12 CFLAR CHUK TRAF2 CASP7 RIPK1 TRADD BID CASP3 BIRC2 CASP8 CASP6 TNFRSF10B BCL2 DFFB NFKB1 CYCS DFFA TNFRSF25 BIRC3 NFKBIA SPTAN1 LMNA GAS2 APAF1 TNFSF10 MAP3K14 FADD

Column: mmc4.xlsx-ApoptosisMSigDB62_ORdeath-BIOCARTA_DNAFRAGMENT_PATHWAY
Caption: Supplementary Table 4
Genes (10): CASP3 HMGB2 GZMB HMGB1 DFFB CASP7 DFFA TOP2A ENDOG TOP2B

Column: mmc4.xlsx-ApoptosisMSigDB62_ORdeath-BIOCARTA_FREE_PATHWAY
Caption: Supplementary Table 4
Genes (10): SOD1 GSS TNF CXCL8 NFKB1 GPX1 XDH NOX1 GSR RELA

Column: mmc4.xlsx-ApoptosisMSigDB62_ORdeath-BIOCARTA_FAS_PATHWAY
Caption: Supplementary Table 4
Genes (30): PAK1 PARP1 MAPK8 ARHGDIB LMNB2 DFFB MAP2K4 LMNA CASP3 RIPK2 LMNB1 CASP7 PRKDC CASP8 JUN FAS MAP3K7 FAF1 CASP6 PAK2 CASP10 DAXX CFLAR FADD MAP3K1 SPTAN1 DFFA RB1 FASLG PTPN13

Column: mmc4.xlsx-ApoptosisMSigDB62_ORdeath-BIOCARTA_MITOCHONDRIA_PATHWAY
Caption: Supplementary Table 4
Genes (21): BAX CASP8 BIRC3 CASP3 BAK1 BIK BCL2 APAF1 BID AIFM1 CASP6 DFFB CASP9 CASP7 DIABLO XIAP ENDOG CYCS BIRC2 DFFA BCL2L1

Column: mmc4.xlsx-ApoptosisMSigDB62_ORdeath-BIOCARTA_PTEN_PATHWAY
Caption: Supplementary Table 4
Genes (18): ITGB1 PTK2 SHC1 BCAR1 PIK3R1 GRB2 MAPK3 PTEN FASLG MAPK1 AKT1 CDKN1B PDK2 SOS1 PIK3CA PDPK1 ILK FOXO3

Column: mmc4.xlsx-ApoptosisMSigDB62_ORdeath-DNA_DAMAGE_RESPONSE_SIGNAL_TRANSDUCTION_RESULTING_IN_INDUCTION_OF_APOPTOSIS
Caption: Supplementary Table 4
Genes (15): BRCA1 AIFM1 BCL3 CDIP1 TP53 CHEK2 TP73 CIDEB DYRK2 ABL1 IFI16 PML CIDEA SFN PCBP4

Column: mmc4.xlsx-ApoptosisMSigDB62_ORdeath-DUTTA_APOPTOSIS_VIA_NFKB
Caption: Supplementary Table 4
Genes (33): FTH1 SOD2 TRAF1 TNFRSF21 BIRC2 TNF BNIP3 SCAF11 BIRC3 BAX IER3 CFLAR AFP TP53 CYLD TERT FAS CASP8 TNFRSF10C BCL2L1 GADD45B CD274 BCL2A1 BCL2 TNFAIP3 MDM2 FASLG TRAF2 TNFRSF10A XIAP BIRC5 TNFRSF10B TNFSF10

Column: mmc4.xlsx-ApoptosisMSigDB62_ORdeath-GALI_TP53_TARGETS_APOPTOTIC_DN
Caption: Supplementary Table 4
Genes (6): TNFRSF10B FADD TNFRSF10A NOL3 CHEK1 HUS1

Column: mmc4.xlsx-ApoptosisMSigDB62_ORdeath-GALI_TP53_TARGETS_APOPTOTIC_UP
Caption: Supplementary Table 4
Genes (8): BIRC3 GADD45A BAX CASP4 CASP8 CD40 ATM BIRC2

Column: mmc4.xlsx-ApoptosisMSigDB62_ORdeath-GO_ACTIVATION_OF_CYSTEINE_TYPE_ENDOPEPTIDASE_ACTIVITY_INVOLVED_IN_APOPTOTIC_SIGNALING_PATHWAY
Caption: Supplementary Table 4
Genes (13): TRADD TNFSF10 FASLG SMAD3 CASP8 TRAF2 TNFRSF10B FADD BAX TNFRSF10A FAS RIPK1 JAK2

Column: mmc4.xlsx-ApoptosisMSigDB62_ORdeath-GO_AGING
Caption: Supplementary Table 4
Genes (264): SOD2 HSD17B10 POLG APAF1 IL15 CALCA SERPINF1 ADRA1A CDKN1C TNFRSF1B TGFB3 IDE LRP1 SLC32A1 GNRH1 INPP5D TRPC6 MMP7 POLB CCN2 CANX ADM KRTAP4-5 ALDH3A1 SOCS3 MME NFKB2 MAPKAPK5 SMC6 MADCAM1 ID2 ERO1A CCR2 TP53 ATP8A2 MAGEA2 TH RAD54L CASP9 KCNE2 CARM1 DNMT3A ATR MTOR ENO3 LITAF SERPINE1 ASS1 PRKCD DLD NPM1 CTSC SRF HMGCR AURKB ARG1 MBD3 BGLAP ZNF354A SHC1 GSK3B AGT TYMS SLC6A3 ULK3 ALOX12 MSH2 GSN POU1F1 RGN UCP2 IRAK1 NQO1 TIMP2 ITGB2 IGF1 TBX3 IL6 JUN BRCA2 DNAJA3 JUND PDX1 MTNR1A CP CAT CISD2 HMGA2 LIMS1 NOS1 MPO MAP2K1 PDCD4 VCAM1 MIF HRAS KRT16 PLA2R1 AMFR MBD1 AMH CLU CDKN2A H2AX COL3A1 IGFBP2 CYP1A1 HNRNPK APEX1 BCL2 RETN HTR2A DDIT3 ILK SLC1A2 CHEK2 TGFB1 SNCA SIN3A MNT KL CLN8 SERPING1 NTRK1 SRR NUP62 TIMP3 PPP1R15A SIRT1 KRTAP4-3 KRTAP4-9 PAX2 FURIN OGG1 CHEK1 CTSV BAX NOX4 KAT6A EPO FOS ADRB2 BBC3 MORC3 ADA OPA1 PRMT6 PTGS1 NR5A1 F3 ATP5MC3 TERF2 EDNRA PDE4D CX3CL1 ZMIZ1 P2RY1 DNMT1 PML MOG CTNNA1 TSPO AKT1 CDK1 MAGEA2B NTRK2 PRKCQ PAX5 RXRA SOD1 DCN KRTAP4-8 PPP1R9A FOXG1 CREB1 KRT25 P2RY2 ERCC1 IL10 TFRC SLC18A2 PRELP EIF2S1 TIMP1 SPEF2 RPN2 GJB6 EDNRB APOH EEF2 BMAL1 LRRK2 KRT33B CCL2 NSMCE2 GLRX2 ADRB3 MAPK14 GNAO1 CRYAB TBX2 TP63 GSS DDC TPRA1 ICAM1 RAD54B MBP CASP2 KRT14 SERP1 HELT CALR CNR1 SMC5 FAS ERCC2 ATP2B1 ECRG4 CDKN1A PRDM2 CAST ATM LOXL2 MSH6 STAT3 CTC1 UCP3 CNP ENG TGFBR2 CAV1 WNT16 PLA2G4A TERT RELA NDUFS6 BAK1 IL1B PENK SCAP HMGA1 ABAT GHRHR EIF2B5 PPARGC1A EDN1 CD86 ROMO1 WRN LONP1 RPS6KB1 SEC63 PTH1R ARK2C SREBF1 TACR3 PTEN ENDOG TFCP2L1 APOD CCL5 HYAL2 KRT83

Column: mmc4.xlsx-ApoptosisMSigDB62_ORdeath-GO_APOPTOTIC_PROCESS_INVOLVED_IN_DEVELOPMENT
Caption: Supplementary Table 4
Genes (21): SLIT3 ZPR1 CCN1 CRYAB SCRIB LRP5 PPP2R1B NKX2-5 SIX3 HAND2 SLIT2 FGF4 BCL2L11 ROBO2 FZD5 BAX SPI1 LEF1 BAK1 NOTCH1 JAG2

Column: mmc4.xlsx-ApoptosisMSigDB62_ORdeath-GO_APOPTOTIC_PROCESS_INVOLVED_IN_MORPHOGENESIS
Caption: Supplementary Table 4
Genes (16): CCN1 FZD5 NKX2-5 LRP5 HAND2 NOTCH1 CRYAB SCRIB BCL2L11 JAG2 PPP2R1B LEF1 FGF4 SPI1 BAK1 BAX

Column: mmc4.xlsx-ApoptosisMSigDB62_ORdeath-GO_APOPTOTIC_SIGNALING_PATHWAY
Caption: Supplementary Table 4
Genes (288): IL12A BOK DNAJC10 ZNF385B BLOC1S2 CAV1 MYBBP1A CRH PTH USP28 BNIP3L TNFSF12 CASP8 PMAIP1 ATF4 RHOT1 PDK1 TLR4 PML SHISA5 ZMAT1 SIRT1 PTGIS KRT8 SCN2A BAX ZNF346 G0S2 XPA CD28 HRAS CD3E MELK SGPL1 DDX3X DAP SMAD3 PRKCD BRSK2 TNFRSF10B FAS CYCS BEX3 TRIB3 TM2D1 DDX47 CHEK2 TP63 PERP ZMAT4 TNFRSF4 EPHA2 FASLG PPP2R5C DCC CASP10 IL33 CD5 FHIT BAD TOPORS ZNF385C ATM TNFRSF21 TFPT ITPR1 TNFRSF18 BNIP3 BCL2L1 E2F1 PGAP2 PRKDC GPX1 DYRK2 MAPK9 ERO1A BAG6 BCL2L10 BCL3 DAPK3 P2RX4 PRODH TP53 TGFB1 RIPK1 DAPL1 CHAC1 DDIT4 DAB2IP E2F2 SOD2 HIPK1 PPP1R15A BID PDCD10 TNFRSF1B PAWR MSH6 MOAP1 DEDD2 ERBB3 CDIP1 EYA2 DIDO1 CRIP1 FNIP2 DDX5 CLU TNFRSF6B TMBIM6 DDIT3 SST TLR3 ERN1 CEBPB CASP8AP2 CD27 DPF2 CCK SART1 PHLDA3 TNFRSF14 NF1 ANXA6 SNW1 CUL4A PRKCA UBE2K COA8 BCL2L2 ERCC6 CIDEB MLH1 DELE1 GGCT CASP4 XBP1 CUL1 CD40 WWOX CASP3 STK24 PYCARD IFI27 MKNK2 CUL3 AEN TNFRSF10A ACVR1B APPL1 STK25 BCL2L11 CYP1B1 ARL6IP5 BCL2A1 BRCA1 EP300 TNFRSF12A MFF PDK2 LGALS12 EDA2R CUL2 BRCA2 CUL5 SHH PPM1F IL4 TNFRSF11A CASP9 CRADD PDCD6 TNFRSF10C HIPK2 IFNG TNFRSF8 TMEM109 CD14 CD70 HMOX1 BMF KITLG BCL2 NDUFA13 NBN FADD CD24 ITGAV DAP3 UBE4B BBC3 HINT1 FGFR3 MAEL SELENOK DNM1L MAPT FOXO3 ZNF385D RHOT2 RPS27L SIVA1 RIPK3 ZMAT3 SGPP1 TIMM50 BAK1 MLLT11 TNFRSF25 TICAM2 SFN CD38 GSK3A DEDD TGFB2 CDKN1A CASP2 FIS1 ZNF622 TNFSF10 IL1A PPARD NGFR TNFRSF11B POLB AIFM1 ABL1 TNF LY96 IFI16 RNF41 MCL1 ADORA1 SRGN BTK RAF1 P2RX7 NFATC4 MSH2 KRT18 IL1B PDPK1 DAPK1 TNFRSF9 SPN RTL10 TP73 TICAM1 CASP12 SSTR3 NUPR1 TNFRSF10D CIB1 TRADD RELT APAF1 TNFRSF1A IL6R INHBA LAMP1 HIC1 HIP1 GABARAP JUN ATP2A1 UACA NGF IKBKE GSK3B DIABLO PIK3R1 NOL3 DAXX PARP2 MAP3K5 TRAF2 SENP1 STK11 FASTK TP53BP2 PPP1R13B HTRA2 IL2 SORT1 BAG3 JAK2 IFI6 RRP8

Column: mmc4.xlsx-ApoptosisMSigDB62_ORdeath-GO_CELL_AGING; mmc3.xlsx-Senescence_MSigDB62-GO_CELL_AGING
Caption: Supplementary Table 4
Genes (67): ZNF354A TBX3 ERCC1 SOD1 WRN ID2 PRELP HMGA1 ZMIZ1 CHEK2 CTC1 DNAJA3 CHEK1 MME MAGEA2B ILK MTOR NPM1 ECRG4 ATR HMGA2 HRAS MORC3 BRCA2 ROMO1 PLA2R1 MAPKAPK5 ICAM1 CAV1 MAGEA2 TERT MAP2K1 NUP62 SRF NOX4 TBX2 PRMT6 LIMS1 PDCD4 HSD17B10 MNT WNT16 TP53 MAPK14 SMC6 TERF2 SERPINE1 BGLAP CDKN2A MIF PRKCD TP63 CALR BMAL1 SMC5 KAT6A OPA1 BCL2 ENG CDKN1A ULK3 ATM NSMCE2 PML CDK1 H2AX SIRT1

Column: mmc4.xlsx-ApoptosisMSigDB62_ORdeath-GO_CELL_DEATH
Caption: Supplementary Table 4
Genes (994): STK3 DNASE1 ECE1 CCN2 HCAR2 FAF1 DAXX C1QBP TGFBR1 FAP TICAM2 F2R MKNK2 HIPK1 THEM4 CAPN10 NLRC4 ROBO1 DUSP22 GREM1 DDIAS DAD1 MAEL DICER1 CUL5 TNFRSF1A HTRA2 CIB1 CSNK2A2 SNCA VDAC1 ARF6 CD27 INPP5D TLR4 ZNF385D SELENOK CCN1 XPA ADRA1A IFI6 CASP8 GADD45G LTBR CYP1B1 DNAJC10 IL2 NUPR1 IL2RA RPS6KA3 TOP2A DOCK1 ARRB1 GML CITED1 SLC25A6 CDKN1A PHLDA3 EGLN3 CEBPB CDKN2A PKN1 TIMM50 PDCD10 DFFA DEDD2 CLC IFIT2 NGB GHITM PRKCQ SPN EDAR PRODH TMEM214 DEDD PKM TRAF4 ZMAT4 SNCAIP WWOX EFNA5 PIM1 HK2 BABAM2 FBXO10 PRAME MEF2A FAS MAP3K9 SLC5A11 TRAF2 FHIT TRIM69 FOXL2 TFAP2B PLK3 OLR1 MEOX2 FGF8 ERCC2 GCLC DIDO1 HIF3A CTSH PDCD6IP RHOB CAMK2A KRT8 ADORA2A RIPK2 KIF1B LITAF PPM1F NFATC4 SHB CDIP1 MT3 MAPK3 MAGEH1 PTEN PTPRH MIEN1 GLI3 TP63 JAG2 CFLAR LGALS9 PIM2 PARP2 ATF4 RFK PSME3 ZC3H8 TNFRSF19 PLAU S100A8 VEGFA BRCA2 MSH2 PEG3 RTKN MTCH1 APBB1 WNT9A PKN2 ELMO3 PRKCB PDPK1 MAP3K20 COMP MAP1S GADD45A FAIM SHARPIN TNFSF14 ELMO2 PPID SOD2 CADM1 CD3E TNFSF9 MAP2K6 PRF1 EPHA7 BUB1 RASSF6 MUL1 BRAT1 GSDMC GSK3B LALBA TRAF3 FASTK ACTC1 CASP3 PDCD7 ACVR1B SLK SEMA3A TIAM1 MAX CECR2 MTCH2 RNF41 CDCA7 PRKCE ZNF346 MTFP1 GSK3A PLAUR UBE2Z NOL3 SLC75A1 USP17L1 TNFRSF14 KRT18 CRYAB PIM3 EYA2 IL6 BLOC1S2 CDK11B CRADD GNB1 COL4A3 TP53 SPIN2B NAIF1 ANXA6 FGF21 NLRP3 USP17L5 SUSD6 KMT2A IRF1 ING4 C1D NKX3-1 MAPT PUF60 IL4 CSRNP2 BCAP31 PLSCR3 PAK2 BMF MAPK1 FNIP1 BAG6 EBAG9 PAX3 HIP1R SHF PPARG HTR2A HGF GRAMD4 DYNLL1 DAP3 SIAH1 NUDT2 RRAGA HSPE1 HMGB1 CASP14 CD14 APPL1 SLC25A4 TNFSF15 SNW1 BCL2 DIABLO PRUNE2 SHH UBE2D3 PAK5 TCHP S100A14 STING1 TP53AIP1 MFN2 C5AR1 NAE1 CD5L SST HMGB2 EIF2AK3 PPP2R1B NLRP1 MYC CHEK2 CD5 HTT EPO SEMA6A RET HAND2 LGALS14 KPNB1 PAK6 COA8 SIVA1 RASSF5 CKAP2 GULP1 DDIT3 MMP9 MAP2K7 RGS20 TNFRSF25 NGF PDK1 ZPR1 ERN1 GSDMD ASAH2 APAF1 TRAF7 GZMA TRIM39 AVEN CRH PRKCD MAP3K11 GAS6 IFNA2 AREL1 RHOT1 ENDOG RMDN3 UNC5D PDCD1 CASP9 BIRC7 G0S2 RFFL AEN ELMO1 ZNF385B CARD6 TRIAP1 ROCK1 EMP1 ARHGEF6 SGK1 YWHAE THOC1 PYGL POLR2G MAP3K1 PMP22 RRP8 UACA SIRT1 RYR2 AIMP1 TNFRSF10A BAX USP17L2 THBS1 ATN1 POR ZFP36L1 BAK1 SIRT2 STK25 STK4 ZMAT3 TP53INP1 SMNDC1 UNC5C CLSPN LRP5 CAV1 GPER1 NDUFA13 LGALS12 LAMP3 WNT3A DPEP1 DDX41 DNASE2B TNFRSF12A C6orf120 PARP4 SGPL1 PDK2 SERPINB9 PPIF RTL10 FOXO3 GZMH TNS4 LIG4 CIDEC APP UNC13B IL19 ZNF443 RYBP PPP2R5C CYLD EP300 MLH1 TNFRSF18 GABARAP RACK1 DLC1 CASP2 ADAM15 CLUL1 CUL2 HINT1 NODAL DPF2 MAP3K8 STK26 P2RX4 LY86 ZSWIM2 SLIT2 RB1 ADAMTSL4 G2E3 PAEP AQP1 FASLG SLC11A2 PDCD6 IL1B AHR SOX7 FEM1B PPP2R1A SLC5A8 STK17A MICAL1 PIK3CG HSPD1 YARS1 DNAJB6 DDX5 CYFIP2 PPARD OPTN PHLPP1 GZMB JADE1 PLEKHF1 HMOX1 BNIP3 BCL2L15 IL17A ALS2 FZD5 ITGB2 LGALS1 NCKAP1 PIK3R1 EI24 PAWR BNIP1 GZMM SQSTM1 ALOX12 POU4F3 INHBA CDK1 BBC3 PAK4 BNIP3L ITGAV GSDMB MFF CSE1L TLR2 BCL2L2 DRAM2 DMPK IKBKE SCN2A ALKBH7 BIRC3 APC MX1 EPB41L3 CASP1 GRK5 SUDS3 MCL1 LGALS13 MAGEA3 GSN BOK MYO18A GPX1 HINT2 FIS1 TLR3 CASP10 KITLG MYDGF HIP1 FADD SFN TARDBP TAX1BP1 GNGT1 CD44 GDF6 TFPT AVP PMAIP1 DPYSL4 HSP90AA1 BAG5 TRADD TMBIM4 TNFRSF10D RPS6KA2 SIAH3 CHIA TNFAIP1 ALOX15B FOSL2 CAAP1 VCP TNIP2 ADORA1 MADD KANK2 PPP1R15A ATP2A1 CARD8 SSTR3 TRAF1 FGFR3 BTK MYBBP1A RNF144B BFAR TAOK1 DAPK1 CDK5RAP3 DNM1L TNFAIP8 ERBB3 PIH1D1 PEA15 CCAR2 AIM2 STAT1 ROBO2 SLIT3 TNFRSF10C TNFSF10 RNF216 IL24 NBN USP28 ERCC3 KLK6 SART1 DDX3X SIX1 SMAD3 RASSF7 BECN1 IGFBP3 E2F2 PTK2B IFT57 CYCS CCR2 NKX2-5 RHOT2 AIFM3 TOX3 PLAGL1 PDE1B SULF1 CHAC1 PHLDA1 PHLDA2 PDCD5 DAP EDA2R MINDY3 RPS6KA1 JAK2 ATG5 STPG1 NLRP5 ZBTB16 GRIK2 TMEM102 BEX3 NLE1 PLK5 AIMP2 BLCAP LGALS16 NDOR1 EIF5A JUN RTN3 DNASE2 PAK1 CHI3L1 PLSCR1 VIL1 ACP2 RNF152 CIDEA TNFAIP3 BAG3 PTPN6 ZC3H12A BID MAP3K7 IGBP1 LRRK2 ERBB4 LTA IFI27 NAIP FAM3B KLF4 SH3RF1 XAF1 MEF2C LY96 TRAF3IP2 BIRC6 ACER2 P2RX1 CASP6 CACNA1A AKTIP UBE4B SRA1 ARL6IP5 LCK RNF130 ATF2 CD38 TRIM35 IFNG DPF1 TGFBR2 PARK7 NISCH USP17L3 CIDEB DAB2 PRKDC TM2D1 BCAP29 DNASE1L3 KIT CD40 CDKN2D ITPR1 TNFRSF8 CSRNP3 TOPORS RELT CTSV XIAP BCL2L13 ZMAT1 BAG1 TGFB2 ARRB2 MELK ERN2 MDM2 TNFRSF11B EVA1A VAPA DNAAF10 CYP26B1 EMC4 TNFRSF10B MRTFA ZSWIM9 MSH6 PRKD1 DDX47 NME3 CIAPIN1 NOTCH1 TNFRSF11A KLLN BIRC2 CLPTM1L PRDX5 THOC6 TGFB1 BIK P2RX7 DRAM1 GPI DUX4 BCL2L11 CRIP1 TRPM7 MAP2K4 MRPL41 MAP2K5 PDCD4 GJA1 TP73 NOD1 DAPK3 E2F1 KPNA1 BCL2A1 ERCC6 RAD21 TCTN3 SOX2 FBH1 DNMT3A NOC2L TNFRSF6B SLC9A1 PIGT PPP2CB OPA1 ZDHHC16 PDCL3 SHC4 LAMP1 BRCA1 FABP1 SPI1 NLRP2 PGAP2 PDCD2 BLID MGMT SRGN RNF34 TPX2 PPP2R2B GGCT BEX2 EMP3 BCL2L12 CSRNP1 TFAP4 RBM5 FNTA RPS27L CTSL PPP1R13B PCSK9 TAOK2 IL12A SENP1 BIRC5 CDK11A SLTM NTN1 TOP1 CUL3 IL6R FAM162A NDUFS1 TRIB3 APIP ZNF385C TSPO CASP7 AIFM2 USP47 ABL1 ZNF385A TNFRSF4 CTNNBL1 GAS2 CSNK2A1 AXIN1 POLB SH3KBP1 RHBDD1 CXCR4 TIA1 TRAIP H1-0 CAPN3 KCNIP3 JTB MLKL TMEM123 TNFRSF21 DAPL1 IL1A BCL2L14 ATG3 NTRK1 SIX3 IER3 ARL6IP1 MLLT11 BRSK2 SFRP5 RALB TP53BP2 MAP3K5 PPP2CA CD28 FXR1 BCL3 LEF1 FNIP2 PERP TMEM109 CARD14 LAMTOR5 BCL2L10 TRAF5 BUB1B NOX5 SORT1 FOXO1 CXCR3 MOAP1 S100A9 NOTCH2 CLIC4 UNC5B ACAA2 BRMS1 RPS6KB1 CD2 AIFM1 HRK BMX PRKCA CDKN1B SFRP2 TNFSF12 SDIM1 IAPP PNPLA8 IRF3 NFKBIA AKT1 NEK6 TMBIM6 BCL7C ECSCR HRAS SAP30BP HTATIP2 BMPR2 HDAC7 API5 TMEM219 ANP32B RRAGC BCL10 PTK2 NFKB1 CASP5 PTH DAB2IP PRKD2 DAPK2 CCAR1 FAM32A SH3GLB1 RPS6 PRDX3 TCIM AKT2 CD24 PEG10 RTN4 PTRH2 CASP8AP2 PSMD10 TBX1 BCLAF1 APLP1 IKBKG F3 PRELID1 GLRX2 CUL1 SGMS1 GSDMA CD70 DHCR24 SATB1 NF1 SGPP1 NUAK2 TNF CLU IFI16 DDIT4 RGS19 STEAP3 BNIP2 ZNF622 NOA1 EMP2 SRC RAG1 CTSC DCC ACIN1 MRPS30 PML CDK5 OGT DYRK2 HIC1 FAIM2 GAPDH ACVR1C SIAH2 KRT20 RIPK3 LGALS7B MAGI3 TIGAR BCL7B NUP62 ATG4D CASP4 REST MAPK14 FGF4 GADD45B MAGI1 MEF2D STK17B XKR8 NGFR UBE2K MECOM DNAJA3 PIDD1 C3orf38 FGFR2 BNIPL MZB1 RPS3 MAP3K10 HIPK2 ATM CHMP3 NME6 BAD ITGB3BP PAX2 TIAL1 GPR65 CASP12 GJB6 NLRP8 PTGER3 LCN2 PYCARD GSDME DELE1 RAF1 TMEM79 MAPK9 HERPUD1 GCLM TNFSF8 IL33 CUL4A KLK8 DFFB STK11 ITCH SCRIB TNFRSF9 XDH ESPL1 STK24 XBP1 BCL2L1 PACS2 PGAM5 TNFRSF1B KLF11 PPP1R13L PTGIS EAF2 SHISA5 TICAM1 EPHA2 FKBP8 PYDC1 HIPK3 MAL CCK RIPK1 ERO1A RABEP1 EIF4G2 UNC5A NLRP12 ZFAND6 PSEN1 ATCAY

Column: mmc4.xlsx-ApoptosisMSigDB62_ORdeath-GO_CELL_KILLING
Caption: Supplementary Table 4
Genes (56): RAET1E DCD DEFA1 DEFA6 CTSH LYST VAMP2 CADM1 SLAMF7 CAMP DEFA3 ULBP2 ULBP1 MBL2 EMP2 MICA VAMP7 MICB HAMP PRDX1 CHGA ALB CLEC2A CRTAM BCL2L11 CTSC KLRF2 C9 HTN3 APOL1 RAET1L TUSC2 CEBPG UNC13D DEFA1B BAD ULBP3 CORO1A ELANE CCR2 DEFA4 GNLY TUBB4B CTSG TUBB HTN1 PTPN6 RAB27A AZU1 DEFA5 STXBP2 RAET1G GZMB TREM1 KIR3DL1 S100A12

Column: mmc4.xlsx-ApoptosisMSigDB62_ORdeath-GO_CYSTEINE_TYPE_ENDOPEPTIDASE_ACTIVITY_INVOLVED_IN_APOPTOTIC_PROCESS
Caption: Supplementary Table 4
Genes (15): CASP9 CASP8 CASP7 CLC CASP6 CASP1 CASP12 CASP5 CASP14 CASP2 CFLAR CASP4 CASP3 CASP10 PYCARD

Column: mmc4.xlsx-ApoptosisMSigDB62_ORdeath-GO_CYSTEINE_TYPE_ENDOPEPTIDASE_INHIBITOR_ACTIVITY_INVOLVED_IN_APOPTOTIC_PROCESS
Caption: Supplementary Table 4
Genes (22): RPS6KA1 BIRC3 PRDX3 BIRC5 SERPINB9 RPS6KA3 TNFAIP8 TNFSF14 BIRC2 LEF1 PRDX5 VIL1 GAS6 NOL3 AVP SNCA TFAP2B MT3 CD27 DPEP1 ARRB1 XIAP

Column: mmc4.xlsx-ApoptosisMSigDB62_ORdeath-GO_CYSTEINE_TYPE_ENDOPEPTIDASE_REGULATOR_ACTIVITY_INVOLVED_IN_APOPTOTIC_PROCESS
Caption: Supplementary Table 4
Genes (41): NOD1 GAS6 NKX3-1 CD27 RPS6KA1 BIRC2 LEF1 RPS6KA3 RACK1 MT3 CASP3 CARD8 BIRC3 NOL3 SERPINB9 VIL1 TNFSF14 BIRC5 BAD SNCA BEX3 TNFAIP8 NLRP12 CASP1 ARRB1 PRDX3 CTSH FOXL2 XIAP DPEP1 PYCARD APAF1 PRDX5 TFAP2B MAPK9 CASP8AP2 CDKN1B RPS27L BCL2L13 NLRP1 AVP

Column: mmc4.xlsx-ApoptosisMSigDB62_ORdeath-GO_DEATH_RECEPTOR_ACTIVITY
Caption: Supplementary Table 4
Genes (24): TNFRSF1B TNFRSF4 TNFRSF10A TNFRSF11B TNFRSF19 EDA2R TNFRSF10D TNFRSF11A TNFRSF25 TNFRSF18 CD27 TNFRSF10B TNFRSF14 RELT TNFRSF1A TNFRSF6B FAS CD40 NGFR TNFRSF21 TNFRSF9 TNFRSF10C TNFRSF8 LTBR

Column: mmc4.xlsx-ApoptosisMSigDB62_ORdeath-GO_DEATH_RECEPTOR_BINDING
Caption: Supplementary Table 4
Genes (18): CFLAR NGF RIPK1 BID CASP3 FADD PIDD1 MYD88 MADD NOL3 FASLG TMBIM1 CASP8AP2 FEM1B BEX3 CASP8 PRDM4 DAB2IP

Column: mmc4.xlsx-ApoptosisMSigDB62_ORdeath-GO_DEVELOPMENTAL_PROGRAMMED_CELL_DEATH
Caption: Supplementary Table 4
Genes (26): FASLG NKX2-5 IL1A FGF4 NTRK1 DNASE1L3 HAND2 IL1B NOTCH1 SPI1 LRP5 FZD5 BAX LEF1 KIT PPP2R1B KITLG JAG2 CASP2 CRYAB BAK1 PRKDC CCN1 CASP5 SCRIB BCL2L11

Column: mmc4.xlsx-ApoptosisMSigDB62_ORdeath-GO_EPITHELIAL_CELL_APOPTOTIC_PROCESS
Caption: Supplementary Table 4
Genes (25): BMPR2 BID HIPK1 BCL2L1 RYR2 GSN RB1 CAPN10 STK3 JAG2 E2F1 PIK3CG E2F2 DNMT3A STK4 KRT8 DAB2IP SIX3 FAS KRT18 MTCH2 ARF6 TGFBR2 COL4A3 FGF21

Column: mmc4.xlsx-ApoptosisMSigDB62_ORdeath-GO_EXECUTION_PHASE_OF_APOPTOSIS
Caption: Supplementary Table 4
Genes (55): DFFA ACVR1C BMX CDK5RAP3 CIDEC APC DFFB DICER1 AKT1 KPNA1 DNASE2 BLCAP CASP6 MADD STK24 CIDEB BCAP31 DNM1L CASP2 PTK2 HTRA2 CECR2 CASP8 DNASE1L3 ENDOG PRKCQ ERN2 HMGB2 KPNB1 BIRC2 DEDD2 TAOK1 ACIN1 H1-0 CLSPN SATB1 TARDBP XKR8 AIFM3 BNIP1 FNTA CASP3 CAPN10 PRKCD SHARPIN HMGB1 CASP7 CFLAR ROCK1 TOP2A GPER1 BBC3 STK26 FOXL2 DNASE2B

Column: mmc4.xlsx-ApoptosisMSigDB62_ORdeath-GO_EXTRINSIC_APOPTOTIC_SIGNALING_PATHWAY
Caption: Supplementary Table 4
Genes (98): TNFRSF10D PDPK1 BCL2L1 TNFRSF1A TGFB2 DDX47 TNFRSF10B NGF MCL1 TLR3 CASP2 EYA2 TNFRSF12A DIABLO KITLG TNFSF12 CD70 ERBB3 SGPP1 TGFB1 TRADD TNFRSF10A CASP9 DAB2IP CD27 GABARAP BCL2L11 BAD DAXX BCL2A1 BCL2L2 BAX INHBA DDX3X SMAD3 TNFRSF10C DELE1 G0S2 BID MKNK2 CASP8 FAS TNFRSF1B NF1 BCL2 TNFRSF9 SIVA1 ITGAV IL1A DAPK1 TNFRSF18 BAG3 MLLT11 PML JAK2 GSK3A TNF CASP3 IL1B HIPK1 IL33 DEDD BEX3 APPL1 RNF41 FADD DCC BLOC1S2 IL6R RIPK1 TRAF2 KRT18 BCL2L10 NDUFA13 CASP8AP2 CASP10 SORT1 IL12A BAK1 IL2 BOK FOXO3 GSK3B FASLG CRADD MOAP1 P2RX7 ACVR1B IL4 DEDD2 IFNG PIK3R1 WWOX RAF1 CIB1 FGFR3 PARP2 KRT8

Column: mmc4.xlsx-ApoptosisMSigDB62_ORdeath-GO_EXTRINSIC_APOPTOTIC_SIGNALING_PATHWAY_VIA_DEATH_DOMAIN_RECEPTORS
Caption: Supplementary Table 4
Genes (39): NF1 TNFRSF1A TRADD TNF FADD BCL2 TNFRSF10D SORT1 BAD TNFRSF10C DAXX BEX3 DIABLO DAPK1 CD27 GABARAP CRADD TNFRSF18 DDX3X DEDD2 CASP8AP2 FASLG DELE1 DDX47 CASP10 DAB2IP DEDD TNFRSF9 MOAP1 BLOC1S2 TNFRSF10A CASP8 NGF BAX BID BAG3 FAS TNFRSF10B PIK3R1

Column: mmc4.xlsx-ApoptosisMSigDB62_ORdeath-GO_HEPATOCYTE_APOPTOTIC_PROCESS
Caption: Supplementary Table 4
Genes (13): BCL2L1 FAS STK4 KRT18 GSN BID KRT8 STK3 DNMT3A MTCH2 PIK3CG RB1 ARF6

Column: mmc4.xlsx-ApoptosisMSigDB62_ORdeath-GO_INTRINSIC_APOPTOTIC_SIGNALING_PATHWAY
Caption: Supplementary Table 4
Genes (151): UBE2K XPA BAD E2F2 WWOX TMEM109 ITPR1 HIPK1 CRIP1 SFN MYBBP1A USP28 NBN EPHA2 CASP9 MSH2 NUPR1 DDX5 HIC1 BCL2A1 BRSK2 PPP1R13B ZNF385B ABL1 MSH6 ZNF622 FHIT BAX PPM1F HIPK2 PYCARD GPX1 ATP2A1 TRAF2 CEBPB PDCD10 PRKCD PPP1R15A TNF CUL1 TP53 CASP12 MLH1 ZNF385C NFATC4 BBC3 BCL3 DDIT3 STK24 HINT1 PIK3R1 GSK3B IFI16 NOL3 DIABLO SGPP1 TRIB3 SELENOK EP300 BCL2L11 ZMAT1 CUL4A CDKN1A CASP4 PDK1 PML FNIP2 BAG6 DYRK2 SART1 MAP3K5 PRKDC SHISA5 ATM CUL3 BCL2L2 CIDEB CHEK2 RRP8 POLB PERP CYCS CUL5 RPS27L BAK1 AIFM1 ZNF385D BCL2L10 MLLT11 ARL6IP5 SIVA1 APAF1 HMOX1 TP53BP2 PRODH COA8 DNAJC10 CLU BNIP3 PMAIP1 PGAP2 MAPT MAEL EDA2R ZMAT4 PPP2R5C BCL2L1 STK25 TNFRSF1A TNFRSF1B BRCA1 XBP1 CASP2 TMBIM6 ERO1A SCN2A ZMAT3 MOAP1 ERCC6 JAK2 CUL2 TOPORS ATF4 CHAC1 TNFRSF10B PDK2 CDIP1 LGALS12 MELK PHLDA3 BOK ZNF346 SIRT1 TP73 DDIT4 IKBKE ERN1 BCL2 CD24 HTRA2 E2F1 SNW1 BRCA2 TP63 MCL1 CYP1B1 HRAS DAB2IP DDX3X STK11 AEN

Column: mmc4.xlsx-ApoptosisMSigDB62_ORdeath-GO_INTRINSIC_APOPTOTIC_SIGNALING_PATHWAY_BY_P53_CLASS_MEDIATOR
Caption: Supplementary Table 4
Genes (53): PPP1R13B PDK2 BCL3 HINT1 WWOX ZNF385D TP73 TP63 SIRT1 DDX5 PERP PMAIP1 PML DDIT4 IFI16 PGAP2 PPP2R5C E2F2 EDA2R HIPK2 ZMAT1 BAX ZMAT4 ZNF385C RRP8 ZMAT3 SHISA5 DYRK2 RPS27L E2F1 NUPR1 ZNF346 TP53BP2 AEN BRCA2 MYBBP1A MSH2 CDKN1A CDIP1 USP28 EP300 TMEM109 BAG6 HIPK1 PHLDA3 TOPORS SNW1 TP53 BOK PYCARD ZNF385B FHIT STK11

Column: mmc4.xlsx-ApoptosisMSigDB62_ORdeath-GO_INTRINSIC_APOPTOTIC_SIGNALING_PATHWAY_IN_RESPONSE_TO_DNA_DAMAGE
Caption: Supplementary Table 4
Genes (70): PML BCL2L11 MLH1 BAD CRIP1 ATM NFATC4 HIC1 E2F1 POLB HIPK2 SFN PRKDC ABL1 BRCA1 TP53 BAX TOPORS XPA TNF CHEK2 MSH6 BCL2L1 IKBKE MSH2 CASP2 TP73 NUPR1 BRCA2 RPS27L CASP9 PMAIP1 BCL3 EPHA2 BOK AEN TMEM109 EP300 HMOX1 TNFRSF1A SNW1 ERCC6 USP28 MOAP1 SHISA5 FNIP2 DYRK2 CIDEB HTRA2 MAEL CDIP1 PGAP2 BCL2L2 MCL1 BCL2A1 IFI16 SIRT1 PYCARD BCL2 TP63 BCL2L10 PIK3R1 BAG6 DDIT4 HIPK1 PPP2R5C TNFRSF1B BAK1 CDKN1A PHLDA3

Column: mmc4.xlsx-ApoptosisMSigDB62_ORdeath-GO_INTRINSIC_APOPTOTIC_SIGNALING_PATHWAY_IN_RESPONSE_TO_DNA_DAMAGE_BY_P53_CLASS_MEDIATOR
Caption: Supplementary Table 4
Genes (30): CDKN1A PYCARD NUPR1 AEN TP63 SHISA5 HIPK1 HIPK2 PML TP73 IFI16 USP28 BRCA2 SNW1 BCL3 SIRT1 TMEM109 BAG6 CDIP1 TP53 MSH2 TOPORS DYRK2 PMAIP1 DDIT4 PGAP2 PPP2R5C PHLDA3 EP300 RPS27L

Column: mmc4.xlsx-ApoptosisMSigDB62_ORdeath-GO_INTRINSIC_APOPTOTIC_SIGNALING_PATHWAY_IN_RESPONSE_TO_ENDOPLASMIC_RETICULUM_STRESS
Caption: Supplementary Table 4
Genes (32): BAK1 UBE2K ITPR1 ATP2A1 APAF1 BAX TMBIM6 BRSK2 CHAC1 DNAJC10 ATF4 BCL2 SELENOK BAG6 TNFRSF10B CASP12 DAB2IP XBP1 PMAIP1 TRIB3 MAP3K5 GSK3B BBC3 CASP4 ERO1A PML PPP1R15A DDIT3 AIFM1 CEBPB TRAF2 ERN1

Column: mmc4.xlsx-ApoptosisMSigDB62_ORdeath-GO_LEUKOCYTE_APOPTOTIC_PROCESS
Caption: Supplementary Table 4
Genes (23): FAS BAX BCL10 IRF3 TRAF3IP2 DFFA IL2RA FASLG AKT1 IL6 RPS6 CTSL GLI3 HCAR2 PKN1 DNAJA3 BCL2L11 TNFRSF21 CLC SIVA1 BAK1 RIPK1 IFNG

Column: mmc4.xlsx-ApoptosisMSigDB62_ORdeath-GO_LYMPHOCYTE_APOPTOTIC_PROCESS
Caption: Supplementary Table 4
Genes (18): FASLG IL2RA BAX TNFRSF21 RPS6 BCL2L11 DFFA BCL10 BAK1 FAS CLC DNAJA3 SIVA1 PKN1 TRAF3IP2 AKT1 RIPK1 GLI3
